Paper: PMC9777606
Gene lists read by software from the paper's tables and supplementary files (Rummagene). Names were converted to human gene symbols, whatever the organism studied; row order is not kept.

Column: genes-13-02210.nxml--Gene
Caption: primers used in this study were designed using Beacon Designer and are shown in **Table 1**  Oligonucleotide Sequences of Specific Equine GOI Primers for RT-PCRGAPDHMMP-3MMP-9MMP-13ADAMTS-4ADAMTS-5TIMP-1TIMP-2TIMP-3
Genes (7): MMP3, MMP9, MMP13, TIMP1, GAPDH, ADAMTS5, TIMP3
